Gene lists read by software from the paper's tables and supplementary files (Rummagene). Names were converted to human gene symbols, whatever the organism studied; row order is not kept.

Genes (16): IFIT1 IFI16 GBP1 MX1 STAT1 MX2 STAT2 IFIT5 ISG15 MAVS IFIT2 MNDA OAS2 IFIT3 IRF9 BST2
Column: 13023_2021_Article_1679.nxml--Protein
Caption: only in the control sample (see Tables 1, 2, 3, 4, 5, 6 and **7**)  IFN signaling in human MLIV tissue and in Mcoln1−/− mouse brainRatio (MLIV/Con)IRF9IFIT1IFIT2IFIT3IFIT5IFI16ISG15MX1MX2OAS2GBP1MNDASTAT1STAT2BST2MAVS

Paper: PMC7818904
